Paper: PMC4678524
Source: Rummagene, which extracts columns of genes from supplementary tables. Genes are given as human symbols even where the study used another organism, and not in the table's order.

Column: 13071_2015_Article_1256.nxml--Repetitive_motif
Caption: were successfully transferred to Ae. fluviatilis, which corroborates the results of Bello & Becerra [**1**]  Microsatellite loci amplified in Aedes fluviatilisCACCTAGTAGAGTGGGCGTA
Genes (5): AGA GGCT GGT1 ITGA2B PCYT1A
